Paper: PMC12824380
Source: Rummagene, which extracts columns of genes from supplementary tables. Genes are given as human symbols even where the study used another organism, and not in the table's order.

Column: 41467_2025_67192_MOESM4_ESM.xlsx-Fig_S2-Vagus_Nerve_Sn-seq_Relative_Gene_Expression_fold_change_over_control
Genes (14): DDC UCHL1 TPPP3 DDI2 TRIM63 DBH IL6 SNCG PSME4 PRPH TUBA1A SESN1 YBX3 STMN2
